Paper: PMC11510331
Gene lists read by software from the paper's tables and supplementary files (Rummagene). Names were converted to human gene symbols, whatever the organism studied; row order is not kept.

Column: ncrna-10-00051.nxml-Table_1-Targets
Genes (63): ABCC1 ANXA2 ATG13 BRD4 BSG CBX2 CEBPG CLU CUL4B DENND2B DSC1 E2F1 EIF2B5 ELK3 ESRP1 EZH2 FBXW7 FMNL3 FOXC1 FOXM1 FOXN2 FOXO3 FOXR2 FZD4 GAS7 IGFBP5 KDM2A KLF15 KLK4 LARP4 LETM1 LSM4 MAP3K3 MDM2 MEX3C MTM1 MUC1 NFIB PIK3R1 PLXNB2 PPA1 PRPF8 PSAT1 PTEN RAB1A RACGAP1 RASA1 RASSF8 ROCK1 S100B SFRP1 SIK1 SIK2 SLC1A5 SMG1 SOCS3 SOX9 SREBF1 TRIM44 TUBB3 VAMP2 VEGFA ZEB2

Column: ncrna-10-00051.nxml-Table_2-Targets
Genes (24): ANXA2 BSG CBX2 CEBPG CUL4B DENND2B DSC1 ESRP1 FBXW7 FOXM1 KLK4 LARP4 MAP3K3 MUC1 NFIB PIK3R1 PLXNB2 PSAT1 RASA1 S100B SIK2 SLC1A5 SREBF1 TRIM44
